Paper: PMC7726806
Source: Rummagene, which extracts columns of genes from supplementary tables. Genes are given as human symbols even where the study used another organism, and not in the table's order.

Column: EMBR-21-e50155-s004.xlsx-gRNA_Design_and_Annotation-Ensembl_gene_ID; EMBR-21-e50155-s006.xlsx-Screening_Results-Ensembl_gene_ID
Caption: absence and presence of IFN‐γ, respectively, utilizing an sgRNA library targeting 1,572 human genes (**Dataset EV1**)  Dataset EV1  Click here for additional data file
Genes (1555): AAK1, ABCA5, ABCA7, ABCC1, ABCG8, ABL1, ABL2, ACE, ACHE, ACP2, ACTL6A, ACTN1, ACTR1A, ACTR2, ACTR3, ACTR5, ACTR6, ACTR8, ACVR1, ACVR1B, ACVR2A, ACVR2B, ADAM10, ADAM15, ADAM17, ADAM22, ADAM9, ADCK1, ADCK2, ADCK5, ADGRA3, ADGRE5, ADGRG6, ADH7, ADK, ADORA1, AGK, AGRN, AIRIM, AK1, AK2, AK3, AK6, AK9, AKAP1, AKAP13, AKT1, AKT2, AKT3, ALCAM, ALDH18A1, ALG13, ALK, ALKBH1, ALPK1, AMIGO1, ANGPTL4, ANKMY1, ANO6, APLP1, APLP2, ARAF, ARID1A, ARID1B, ARID2, ARID3A, ARID3B, ARID4A, ARID4B, ARID5A, ARK2N, ARLN, ARNT2, ARRB2, ASCL2, ASF1A, ASF1B, ASH1L, ASIC1, ASXL1, ASXL2, ATAD2, ATAD2B, ATF5, ATF7IP, ATF7IP2, ATG5, ATM, ATP1A1, ATP1A3, ATP1B1, ATP1B3, ATP6AP1, ATP6V0A2, ATPSCKMT, ATR, ATRAID, ATRN, ATRX, AURKB, AXL, BACE1, BAHD1, BAIAP2, BARD1, BATF, BAZ1A, BAZ1B, BAZ2A, BAZ2B, BBX, BCAM, BCAN, BCKDK, BCL11A, BCL3, BCLAF3, BCR, BDP1, BET1, BLTP1, BMP1, BMP2K, BMPR1A, BMPR2, BOD1, BORCS6, BPTF, BRAF, BRD1, BRD10, BRD2, BRD3, BRD4, BRD7, BRD8, BRD9, BRME1, BRPF3, BRSK1, BRWD1, BRWD3, BSG, BST2, BTAF1, BTD, BTN2A1, BTN3A3, BUB1, BUB1B, BZW2, C10orf88, C12orf43, C12orf60, C12orf76, C14orf119, C14orf93, C15orf61, C17orf67, C19orf44, C19orf47, C1orf115, C1orf122, C1orf159, C1orf198, C1orf21, C1orf50, C1orf53, C20orf96, C2orf42, C2orf72, C3orf18, C3orf38, C3orf62, C4orf36, C5orf34, C6orf120, C6orf132, C6orf136, C6orf141, C6orf47, C6orf62, C8orf58, C8orf76, C9orf40, C9orf78, CA12, CABP5, CACHD1, CACNA2D1, CADM1, CADM4, CALM1, CALM3, CALR, CALU, CAMK1, CAMK1D, CAMK2G, CAMKK1, CAMKK2, CANX, CAPNS1, CARM1, CASD1, CASK, CBFA2T2, CBX1, CBX5, CBX7, CBX8, CCDC107, CCDC126, CCDC171, CCDC32, CCDC80, CCDC90B, CCT2, CD109, CD164, CD274, CD276, CD40, CD44, CD46, CD47, CD55, CD59, CD63, CD68, CD83, CDC14B, CDC42BPA, CDC42BPB, CDC5L, CDC7, CDCP1, CDIN1, CDK1, CDK10, CDK12, CDK13, CDK16, CDK17, CDK19, CDK2, CDK20, CDK4, CDK5, CDK5R1, CDK6, CDK7, CDK8, CDK9, CDYL, CEBPB, CELSR2, CERK, CERT1, CGN, CHAF1A, CHAF1B, CHD1, CHD1L, CHD2, CHD3, CHD4, CHD6, CHD7, CHD8, CHD9, CHEK1, CHEK2, CHKA, CHKB, CHLSN, CHMP1A, CHMP2A, CHMP4B, CHMP4C, CHMP5, CHRAC1, CHUK, CIC, CILK1, CIT, CKB, CKS2, CLBA1, CLDN12, CLEC2D, CLK1, CLK2, CLK3, CLK4, CLMB, CLOCK, CLU, CMC1, CMPK1, CNNM2, CNNM3, CNNM4, CNTNAP1, COASY, COL6A1, COPA, COPB1, COPS2, COPS4, COPS6, COPS8, COPZ1, COQ8A, COQ8B, CPD, CPLANE1, CPQ, CPZ, CRACD, CREBBP, CREG1, CRELD2, CRIM1, CRKL, CRLF1, CRTAP, CRYGB, CSF1, CSK, CSNK1A1, CSNK1G1, CSNK1G2, CSNK1G3, CSNK2A1, CSNK2A2, CTCF, CTSD, CXCL16, CXXC1, CXorf38, CYBC1, CYP7A1, CYTH1, CYTH2, DAG1, DAPK1, DAPK3, DBF4, DBF4B, DCBLD1, DCBLD2, DCK, DDR1, DEAF1, DEFB129, DGCR2, DGKA, DGKD, DGKE, DGKG, DGKH, DGKI, DGKQ, DGUOK, DIDO1, DLG1, DLG3, DLG4, DLG5, DLX1, DMAP1, DMPK, DMRTB1, DMRTC2, DMTF1, DMXL2, DNAAF10, DNAJC1, DNAJC2, DNMT1, DNMT3A, DNMT3B, DOT1L, DPF1, DPF2, DPP7, DSG2, DSTYK, DTYMK, DYNC2H1, DYRK1A, DYRK1B, DYRK2, DYRK3, DYRK4, E2F7, EBF1, ECE1, EED, EEF2K, EFNA1, EFNA4, EFNA5, EFNB1, EFNB2, EGFR, EHF, EHMT1, EHMT2, EIF2AK1, EIF2AK2, EIF2AK3, EIF2AK4, ELF1, ELP3, EMB, EMC1, ENO1, ENPP1, ENPP4, EP300, EP400, EPC1, EPC2, EPCAM, EPHA1, EPHA2, EPHB2, EPHB4, EPOP, ERBB2, ERBB3, ERCC6, ERCC6L, ERN1, ESR1, ESRRA, ETNK1, ETS2, EVI5L, EXTL2, EZH1, EZH2, F11R, F3, FAM171A1, FAM171A2, FAM174A, FAM174C, FAM221A, FAM234B, FAM241A, FAM241B, FAS, FASTK, FAT1, FBXL19, FBXO10, FBXO11, FCRL4, FCSK, FER, FEZ2, FGFR1, FGFR2, FGFR3, FGFR4, FGFRL1, FGGY, FIP1L1, FIRRM, FKRP, FMR1, FN1, FN3K, FRAS1, FSAF1, FXR1, FYN, FZD4, G2E3, GABRB3, GAK, GALK1, GALK2, GALNT1, GARIN3, GARRE1, GATA4, GDF15, GK, GLG1, GLMP, GLYR1, GMEB1, GMEB2, GNE, GNPTG, GON7, GPC1, GPC4, GPI, GPR107, GRK2, GRK3, GRK4, GRK5, GRK6, GRN, GSK3A, GSK3B, GUK1, HAT1, HBP1, HDAC1, HDAC11, HDAC2, HDAC3, HDAC4, HDAC5, HDAC6, HDAC7, HDAC8, HDAC9, HDGF, HDGFL2, HEG1, HELLS, HERC2, HFE, HIF1AN, HIPK1, HIPK2, HIPK3, HIRA, HK1, HLA-A, HLA-B, HLA-C, HLA-E, HLA-F, HMGB2, HMGN2, HMGN3, HNF4A, HNF4G, HNRNPK, HP1BP3, HROB, HSPBAP1, HSPG2, HTR3D, HUNK, HYAL2, ICAM1, ICAM2, ICAM3, ICAM5, IFI30, IFNAR1, IFNAR2, IFNGR1, IFT56, IGF1R, IGF2R, IGSF3, IGSF8, IKBKB, IKBKE, IKBKG, IL10RB, IL13RA1, IL13RA2, IL17D, IL17RA, IL17RB, IL17RD, IL1RAP, IL22, IL27RA, IL38, IL4R, IL6ST, ILK, ILRUN, INF2, ING1, ING2, ING3, ING5, INO80, INO80C, INO80D, INO80E, INSR, INTS12, INTS15, IP6K1, IP6K2, IPMK, IRAK1, IRAK4, IRF4, ITFG1, ITGA2, ITGA3, ITGA5, ITGA6, ITGA7, ITGAE, ITGAV, ITGAX, ITGB1, ITGB5, ITM2B, ITPK1, ITPKA, ITPKB, ITPKC, ITPRIP, JADE1, JADE2, JADE3, JAG1, JAG2, JAK1, JAK2, JAK3, JARID2, JMJD1C, JMJD4, JMJD6, JMJD8, JPT1, JPT2, JUN, JUND, KAT2A, KAT2B, KAT5, KAT6A, KAT6B, KAT7, KAT8, KATNIP, KDM1A, KDM1B, KDM2A, KDM2B, KDM3A, KDM3B, KDM4A, KDM4B, KDM4C, KDM5A, KDM5B, KDM5C, KDM6A, KDM6B, KDM7A, KDM8, KIAA0040, KIAA0232, KIAA0513, KIAA0930, KIAA1143, KIAA1671, KIAA1958, KIAA2013, KIRREL1, KITLG, KLF5, KLHDC4, KMT2A, KMT2B, KMT2C, KMT2D, KMT2E, KMT5A, KMT5B, KMT5C, KRT25, KRT74, KRT77, KRT9, KSR1, KTI12, L3MBTL1, L3MBTL2, L3MBTL3, LAMA1, LAMA5, LAMB1, LAMB2, LAMB3, LAMC1, LAMP1, LAMP2, LATS2, LBR, LDLR, LHX5, LIMCH1, LIMK1, LIMK2, LMAN2, LMAN2L, LMBR1, LNPEP, LRP1, LRP10, LRP11, LRP12, LRP4, LRP5, LRRK1, LTAP1, LTB4R, LTBP1, LTBP3, LTBR, LTK, LUZP4, LYN, LYRM2, LYZL6, M6PR, MAGEB3, MAGI1, MAIP1, MAN2B2, MAP2K1, MAP2K3, MAP2K4, MAP2K5, MAP2K7, MAP3K1, MAP3K10, MAP3K12, MAP3K13, MAP3K14, MAP3K2, MAP3K20, MAP3K21, MAP3K3, MAP3K4, MAP3K5, MAP3K6, MAP3K7, MAP3K8, MAP3K9, MAP4K2, MAP4K3, MAP4K5, MAPK1, MAPK11, MAPK12, MAPK13, MAPK14, MAPK15, MAPK3, MAPK7, MAPK8, MAPK9, MAPKAPK2, MAPKAPK3, MAPKAPK5, MARK2, MARK3, MAST2, MAST3, MAST4, MASTL, MATCAP1, MATCAP2, MBD3, MBD4, MBD5, MBD6, MBTD1, MCOLN1, MCRIP2, MDM2, MDM4, MECOM, MECP2, MED12, MEGF8, MELK, MELTF, MERTK, MET, MFAP3, MFAP3L, MFGE8, MGMT, MIA3, MICA, MICB, MIER1, MIER2, MIER3, MINK1, MIS18BP1, MKNK1, MKNK2, MLKL, MLLT10, MLLT3, MLLT6, MMGT1, MNT, MOK, MORF4L1, MORF4L2, MOSMO, MPHOSPH8, MPND, MPP2, MPP3, MPZL1, MR1, MRGBP, MRGPRD, MSH6, MSL3, MST1R, MTA1, MTA2, MTA3, MTF2, MTNAP1, MTOR, MTRES1, MVK, MYC, MYOF, MYSM1, NADK, NAGK, NAGPA, NAP1L5, NAT10, NBN, NCLN, NCOA1, NCOA3, NCOR1, NCOR2, NCR3LG1, NCSTN, NDUFA10, NDUFAF8, NECTIN1, NECTIN2, NECTIN3, NEK11, NEK2, NEK3, NEK4, NEK6, NEK7, NEK9, NEO1, NEU1, NFKB1, NHSL3, NIPBL, NKAPD1, NKX2-2, NLGN2, NLK, NLRP5, NME3, NME4, NME6, NME7, NOPCHAP1, NOTCH1, NOTCH2, NPC1, NPHS2, NPM1, NPR2, NPSR1, NPTN, NR1D1, NR1D2, NR1H2, NR1H3, NR2C1, NR2C2, NR2F1, NR2F2, NR2F6, NR4A1, NR6A1, NRBP1, NRBP2, NRP1, NRP2, NSD1, NSD2, NSD3, NT5E, NTPCR, NTSR1, NUP133, NUP205, NUP210, NUP54, NUP93, NUP98, NXPH4, OBSCN, OC90, OGA, OLIG2, OR52E8, OR9Q2, ORC1, ORC2, OSTM1, OTUD6A, OXSM, OXSR1, P3H1, PABIR2, PAK1, PAK2, PAK4, PALS1, PALS2, PAN3, PANK1, PANK3, PANX1, PAPSS2, PARP1, PARP2, PARP3, PASK, PAX5, PAXIP1, PBK, PBRM1, PBX3, PCK2, PDCD1LG2, PDIK1L, PDK1, PDK2, PDK3, PDPK1, PDS5A, PDS5B, PDXK, PEAK1, PEAR1, PES1, PEX39, PFKFB2, PFKFB4, PFKL, PFKM, PFKP, PGAP6, PGK1, PHC2, PHC3, PHF1, PHF10, PHF11, PHF12, PHF13, PHF14, PHF19, PHF20, PHF20L1, PHF21A, PHF23, PHF3, PHF6, PHF7, PHF8, PHIP, PHKA1, PHKA2, PHKB, PHKG2, PHRF1, PI4K2A, PI4K2B, PI4KA, PI4KB, PIEZO1, PIGT, PIK3C2A, PIK3C2B, PIK3C3, PIK3CA, PIK3CB, PIK3R3, PIK3R4, PIM2, PIN1, PINK1, PIP4K2A, PIP4K2B, PIP4K2C, PIP5K1A, PIWIL3, PKDCC, PKM, PKMYT1, PKN1, PKN2, PKN3, PLA2G2E, PLAGL1, PLAU, PLAUR, PLBD1, PLK1, PLK3, PLK4, PLPP1, PLTP, PLXNA1, PLXNA3, PLXNB1, PLXNB2, PLXND1, PMVK, PODXL, PODXL2, POLA1, POLK, POLR2A, POLR2D, POLR2F, POLR3K, POMK, POU2F2, POU4F2, PPARA, PPARD, PRDM10, PRDM11, PRDM15, PRDM4, PRDM8, PRKAA1, PRKAB1, PRKAB2, PRKACA, PRKAG1, PRKAG2, PRKAR1A, PRKAR1B, PRKAR2A, PRKCD, PRKCE, PRKCI, PRKCQ, PRKCZ, PRKD2, PRKD3, PRKDC, PRKX, PRMT1, PRMT2, PRMT2IP, PRMT3, PRMT5, PRMT6, PRMT7, PRMT9, PRNP, PROCR, PRP4K, PRPS1, PRPS2, PRR12, PRSS23, PSIP1, PSKH1, PSMA3, PSMB2, PSMB3, PSMC1, PSMC2, PSMC4, PSMD1, PSMD11, PSMD6, PSMD7, PTEN, PTGFRN, PTK2, PTK7, PTPRA, PTPRF, PTPRG, PTPRJ, PTPRK, PTTG1IP, PVR, PWWP2A, PWWP2B, PWWP3A, PXK, PYGO2, QSOX1, QSOX2, RAB2B, RAB38, RAB5C, RAB5IF, RAD18, RAD21, RAD54B, RAD54L2, RADX, RAF1, RAI1, RALB, RARA, RARG, RBBP5, RBBP7, RBX1, RCOR1, RCOR2, RCOR3, RELL1, RERE, REST, REV1, REX1BD, RFK, RFX1, RHBDF2, RIOK1, RIOK2, RIOK3, RIOX2, RIPK1, RIPK2, RLIG1, RMC1, RNASE9, RNF13, RNF130, RNF149, RNF2, RNF20, RNF40, ROBO1, ROCK1, ROCK2, RPL11, RPL18A, RPL27, RPL3, RPL30, RPL34, RPL35A, RPL36, RPL5, RPL9, RPN1, RPN2, RPS11, RPS13, RPS19, RPS24, RPS27, RPS3A, RPS6KA1, RPS6KA3, RPS6KA4, RPS6KB1, RPS6KB2, RPS6KC1, RPS6KL1, RPS7, RPS8, RPS9, RPTN, RSAD1, RSF1, RSKR, RTN4R, RUNX1, RUNX2, RUNX3, RUSC1, RUVBL1, RXFP2, RXRA, RXRB, RYK, S1PR2, SAGE1, SANBR, SAR1B, SATB1, SATB2, SCARB1, SCMH1, SCML1, SCYL1, SCYL2, SCYL3, SEL1L, SEMA3A, SEMA3C, SEMA4B, SEMA4C, SEMA4D, SEMA4F, SEMA4G, SEMA6B, SEMA7A, SERPINF1, SETD1A, SETD1B, SETD2, SETD3, SETD4, SETD5, SETD6, SETD7, SETDB1, SETDB2, SETMAR, SEZ6L2, SFMBT1, SGCB, SGK1, SHLD1, SHPRH, SIDT2, SIK2, SIK3, SIN3A, SIN3B, SIRAL1, SIRPA, SIRT2, SIRT3, SIRT5, SIRT6, SIRT7, SLC12A6, SLC12A7, SLC12A9, SLC23A2, SLC29A1, SLC29A2, SLC29A4, SLC2A1, SLC38A1, SLC39A10, SLC39A14, SLC39A6, SLC3A2, SLC44A1, SLC46A1, SLC4A7, SLC6A6, SLC7A5, SLC8B1, SLC9A1, SLC9D1, SLCO3A1, SLCO4A1, SLK, SMARCA2, SMARCA4, SMARCA5, SMARCAD1, SMARCAL1, SMARCB1, SMARCC1, SMARCC2, SMARCD1, SMARCD2, SMARCD3, SMARCE1, SMC1A, SMC2, SMC3, SMC4, SMG1, SMIM29, SMIM7, SMNDC1, SMYD2, SMYD3, SMYD4, SMYD5, SNAPC4, SND1, SNORC, SNRK, SORT1, SP1, SP100, SP110, SP140L, SPATA16, SPHK1, SPHK2, SPI1, SPINDOC, SPMIP4, SPPL2A, SPPL2B, SPRING1, SRCAP, SRPK1, SRPK2, SRRM2, SSR1, SSR2, SSRP1, ST3GAL1, ST3GAL4, STAT1, STAT2, STAT3, STAT4, STAT5A, STAT5B, STC1, STIM1, STK10, STK11, STK16, STK17A, STK17B, STK24, STK25, STK26, STK3, STK32C, STK35, STK36, STK38, STK38L, STK39, STK4, STK40, STRADA, STRADB, SUCO, SUDS3, SUPT7L, SUSD1, SUV39H1, SUV39H2, SUZ12, SYK, TAAR1, TAAR8, TADA2A, TADA2B, TAF1, TAF8, TANK, TAOK1, TAOK2, TAOK3, TARDBP, TAS2R13, TAS2R9, TBCK, TBK1, TBXA2R, TCF12, TCF19, TCF20, TCTN2, TDRD3, TDRD7, TDRKH, TEC, TEDC1, TEDC2, TERF1, TERF2, TESK1, TET2, TET3, TFPI, TFRC, TGFB1, TGFBR1, TGFBR2, TGFBR3, TGM6, THRA, TIMM29, TIMP1, TJP1, TJP2, TK1, TK2, TKFC, TLK1, TLK2, TLR1, TLR2, TLR3, TLR4, TLR5, TLR6, TLR7, TLR8, TM2D1, TM2D3, TM9SF3, TMCC1, TMED4, TMED7, TMED9, TMEM131L, TMEM132A, TMEM144, TMEM164, TMEM175, TMEM177, TMEM179B, TMEM231, TMEM35B, TMEM87A, TMEM87B, TMEM9, TMX3, TMX4, TNC, TNFRSF14, TNFRSF1A, TNFRSF21, TNFRSF25, TNIK, TNK1, TNK2, TOP6BL, TOPBP1, TOX2, TP53, TP53BP1, TP53RK, TPBG, TPH2, TPK1, TRAF7, TRAK2, TRAPPC14, TRDMT1, TRERF1, TRIB1, TRIB3, TRIM24, TRIM28, TRIM33, TRIM42, TRIM66, TRIO, TRIR, TRPM7, TSC2, TSPYL1, TSPYL2, TSPYL4, TSSK4, TTBK2, TTC31, TTF2, TTK, TTYH2, TTYH3, TWF1, TWF2, TXNDC15, TYRO3, TYW5, UBE2A, UBE2B, UBR7, UBTF, UCK2, UCKL1, UGT8, UHMK1, UHRF1, UHRF2, ULBP2, ULBP3, ULK1, ULK2, ULK3, ULK4, UQCC6, USF1, VDAC1, VDR, VEGFA, VEZF1, VMA22, VN1R2, VRK1, VRK2, VRK3, VSIG10, WDR11, WDR5, WDR82, WEE1, WHR1, WNK1, WNK2, WNK4, XYLB, YBX1, YEATS2, YEATS4, YY1AP1, ZDHHC5, ZFAT, ZFTA, ZGPAT, ZHX1, ZHX2, ZHX3, ZMYND11, ZMYND8, ZNF2, ZNF493, ZNF57, ZNF585B, ZNF593OS, ZNF766, ZNF775, ZNF814, ZNF821, ZNF827, ZNF892, ZRANB3, ZSCAN21, ZSWIM9

Column: EMBR-21-e50155-s004.xlsx-gRNA_Design_and_Annotation-Gene_name; EMBR-21-e50155-s006.xlsx-Screening_Results-Gene_name
Caption: absence and presence of IFN‐γ, respectively, utilizing an sgRNA library targeting 1,572 human genes (**Dataset EV1**)  Dataset EV1  Click here for additional data file
Genes (1544): AAK1, ABCA5, ABCA7, ABCC1, ABCG8, ABL1, ABL2, ACE, ACHE, ACP2, ACTL6A, ACTN1, ACTR1A, ACTR2, ACTR3, ACTR5, ACTR6, ACTR8, ACVR1, ACVR1B, ACVR2A, ACVR2B, ADAM10, ADAM15, ADAM17, ADAM22, ADAM9, ADCK1, ADCK2, ADCK5, ADGRA3, ADGRE5, ADGRG6, ADH7, ADK, ADORA1, AGK, AGRN, AIRIM, AK1, AK2, AK3, AK6, AK9, AKAP1, AKAP13, AKT1, AKT2, AKT3, ALCAM, ALDH18A1, ALG13, ALKBH1, ALPK1, AMIGO1, ANGPTL4, ANKMY1, ANO6, APLP1, APLP2, ARAF, ARID1A, ARID1B, ARID2, ARID3A, ARID3B, ARID4A, ARID4B, ARID5A, ARK2N, ARLN, ARNT2, ARRB2, ASCL2, ASF1A, ASF1B, ASH1L, ASIC1, ASXL1, ASXL2, ATAD2, ATAD2B, ATF5, ATF7IP, ATF7IP2, ATG5, ATM, ATP1A1, ATP1A3, ATP1B1, ATP1B3, ATP6AP1, ATP6V0A2, ATPSCKMT, ATR, ATRAID, ATRN, ATRX, AURKB, AXL, BACE1, BAHD1, BAIAP2, BARD1, BATF, BAZ1A, BAZ1B, BAZ2A, BAZ2B, BBX, BCAM, BCAN, BCKDK, BCL11A, BCL3, BCLAF3, BCR, BDP1, BET1, BLTP1, BMP1, BMP2K, BMPR1A, BMPR2, BOD1, BORCS6, BPTF, BRAF, BRD1, BRD10, BRD2, BRD3, BRD4, BRD7, BRD8, BRD9, BRME1, BRPF3, BRSK1, BRWD1, BRWD3, BSG, BST2, BTAF1, BTD, BTN2A1, BTN3A3, BUB1, BUB1B, BZW2, C10orf88, C12orf43, C12orf60, C12orf76, C14orf119, C14orf93, C15orf61, C17orf67, C19orf44, C19orf47, C1orf115, C1orf122, C1orf159, C1orf198, C1orf21, C1orf50, C1orf53, C20orf96, C2orf42, C2orf72, C2orf81, C3orf18, C3orf38, C3orf62, C4orf36, C5orf34, C6orf120, C6orf132, C6orf136, C6orf141, C6orf47, C6orf62, C8orf58, C8orf76, C9orf40, C9orf78, CA12, CABP5, CACHD1, CACNA2D1, CADM1, CADM4, CALM1, CALM3, CALR, CALU, CAMK1, CAMK1D, CAMK2G, CAMKK1, CAMKK2, CANX, CAPNS1, CARM1, CASD1, CASK, CBFA2T2, CBX1, CBX5, CBX7, CBX8, CCDC107, CCDC126, CCDC171, CCDC32, CCDC80, CCDC90B, CCT2, CD109, CD164, CD274, CD276, CD40, CD44, CD46, CD47, CD55, CD59, CD63, CD68, CD83, CDC14B, CDC42BPA, CDC42BPB, CDC5L, CDC7, CDCP1, CDIN1, CDK1, CDK10, CDK12, CDK13, CDK16, CDK17, CDK19, CDK2, CDK20, CDK4, CDK5, CDK5R1, CDK6, CDK7, CDK8, CDK9, CDYL, CEBPB, CELSR2, CERK, CERT1, CGN, CHAF1A, CHAF1B, CHD1, CHD1L, CHD2, CHD3, CHD4, CHD6, CHD7, CHD8, CHD9, CHEK1, CHEK2, CHKA, CHKB, CHLSN, CHMP1A, CHMP2A, CHMP4B, CHMP4C, CHMP5, CHRAC1, CHUK, CIC, CILK1, CIT, CKB, CKS2, CLBA1, CLDN12, CLEC2D, CLK1, CLK2, CLK3, CLK4, CLMB, CLOCK, CLU, CMC1, CMPK1, CNNM2, CNNM3, CNNM4, CNTNAP1, COASY, COL6A1, COPA, COPB1, COPS2, COPS4, COPS6, COPS8, COPZ1, COQ8A, COQ8B, CPD, CPLANE1, CPQ, CPZ, CRACD, CREBBP, CREG1, CRELD2, CRIM1, CRKL, CRLF1, CRTAP, CRYGB, CSF1, CSK, CSNK1A1, CSNK1G1, CSNK1G2, CSNK1G3, CSNK2A1, CSNK2A2, CTCF, CTSD, CXCL16, CXXC1, CXorf38, CYBC1, CYP7A1, CYTH1, CYTH2, DAG1, DAPK1, DAPK3, DBF4, DBF4B, DCBLD1, DCBLD2, DCK, DDR1, DEAF1, DEFB129, DGCR2, DGKA, DGKD, DGKE, DGKG, DGKH, DGKI, DGKQ, DGUOK, DIDO1, DLG1, DLG3, DLG4, DLG5, DLX1, DMAP1, DMPK, DMRTB1, DMRTC2, DMTF1, DMXL2, DNAAF10, DNAJC1, DNAJC2, DNMT1, DNMT3A, DNMT3B, DOT1L, DPF1, DPF2, DPP7, DSG2, DSTYK, DTYMK, DYNC2H1, DYRK1A, DYRK1B, DYRK2, DYRK3, DYRK4, E2F7, EBF1, ECE1, EED, EEF2K, EFNA1, EFNA4, EFNA5, EFNB1, EFNB2, EGFR, EHF, EHMT1, EHMT2, EIF2AK1, EIF2AK2, EIF2AK3, EIF2AK4, ELF1, ELP3, EMB, EMC1, ENO1, ENPP1, ENPP4, EP300, EP400, EPC1, EPC2, EPCAM, EPHA1, EPHA2, EPHB2, EPHB4, EPOP, ERBB2, ERBB3, ERCC6, ERCC6L, ERN1, ESR1, ESRRA, ETNK1, ETS2, EVI5L, EXTL2, EZH1, EZH2, F11R, F3, FAM171A1, FAM171A2, FAM174A, FAM174C, FAM221A, FAM234B, FAM241A, FAM241B, FAS, FASTK, FAT1, FBXL19, FBXO10, FBXO11, FCRL4, FCSK, FER, FEZ2, FGFR1, FGFR2, FGFR3, FGFR4, FGFRL1, FGGY, FIP1L1, FIRRM, FKRP, FMR1, FN1, FN3K, FRAS1, FSAF1, FXR1, FYN, FZD4, G2E3, GABRB3, GAK, GALK1, GALK2, GALNT1, GARIN3, GARRE1, GATA4, GDF15, GK, GLG1, GLMP, GLYR1, GMEB1, GMEB2, GNE, GNPTG, GON7, GPC1, GPC4, GPI, GPR107, GRK2, GRK3, GRK4, GRK5, GRK6, GRN, GSK3A, GSK3B, GUK1, HAT1, HBP1, HDAC1, HDAC11, HDAC2, HDAC3, HDAC4, HDAC5, HDAC6, HDAC7, HDAC8, HDAC9, HDGF, HEG1, HELLS, HERC2, HFE, HIF1AN, HIPK1, HIPK2, HIPK3, HIRA, HK1, HLA-A, HLA-B, HLA-C, HLA-E, HLA-F, HMGB2, HMGN2, HMGN3, HNF4A, HNF4G, HNRNPK, HP1BP3, HROB, HSPBAP1, HSPG2, HTR3D, HUNK, HYAL2, ICAM1, ICAM2, ICAM3, ICAM5, IFI30, IFNAR1, IFNAR2, IFNGR1, IFT56, IGF1R, IGF2R, IGSF3, IGSF8, IKBKB, IKBKE, IKBKG, IL10RB, IL13RA1, IL13RA2, IL17D, IL17RA, IL17RB, IL17RD, IL1RAP, IL22, IL27RA, IL38, IL4R, IL6ST, ILK, ILRUN, INF2, ING1, ING2, ING3, ING5, INO80, INO80C, INO80D, INO80E, INSR, INTS12, INTS15, IP6K1, IP6K2, IPMK, IRAK1, IRAK4, IRF4, ITFG1, ITGA2, ITGA3, ITGA5, ITGA6, ITGA7, ITGAE, ITGAV, ITGAX, ITGB1, ITGB5, ITM2B, ITPK1, ITPKA, ITPKB, ITPKC, ITPRIP, JADE1, JADE2, JADE3, JAG1, JAG2, JAK1, JAK2, JARID2, JMJD1C, JMJD4, JMJD6, JMJD8, JPT1, JUN, JUND, KAT2A, KAT2B, KAT5, KAT6A, KAT6B, KAT7, KAT8, KATNIP, KDM1A, KDM1B, KDM2A, KDM2B, KDM3A, KDM3B, KDM4A, KDM4B, KDM4C, KDM5A, KDM5B, KDM5C, KDM6A, KDM6B, KDM7A, KDM8, KIAA0040, KIAA0232, KIAA0513, KIAA0930, KIAA1143, KIAA1671, KIAA1958, KIAA2013, KIRREL1, KITLG, KLF5, KLHDC4, KMT2A, KMT2B, KMT2C, KMT2D, KMT2E, KMT5A, KMT5B, KMT5C, KRT25, KRT74, KRT77, KRT9, KSR1, KTI12, L3MBTL1, L3MBTL2, L3MBTL3, LAMA1, LAMA5, LAMB1, LAMB2, LAMB3, LAMC1, LAMP1, LAMP2, LATS2, LBR, LCOR, LDLR, LHX5, LIMCH1, LIMK1, LIMK2, LMAN2, LMAN2L, LMBR1, LNPEP, LRP1, LRP10, LRP11, LRP12, LRP4, LRP5, LRRK1, LTAP1, LTB4R, LTBP1, LTBP3, LTBR, LTK, LUZP4, LYN, LYRM2, LYZL6, M6PR, MAGEB3, MAGI1, MAN2B2, MAP2K1, MAP2K3, MAP2K4, MAP2K5, MAP2K7, MAP3K1, MAP3K10, MAP3K12, MAP3K13, MAP3K14, MAP3K2, MAP3K3, MAP3K4, MAP3K5, MAP3K6, MAP3K7, MAP3K8, MAP3K9, MAP4K2, MAP4K3, MAP4K5, MAPK1, MAPK11, MAPK12, MAPK13, MAPK14, MAPK15, MAPK3, MAPK7, MAPK8, MAPK9, MAPKAPK2, MAPKAPK3, MAPKAPK5, MARK2, MARK3, MAST2, MAST3, MAST4, MASTL, MATCAP1, MATCAP2, MBD3, MBD4, MBD5, MBD6, MBTD1, MCOLN1, MCRIP2, MDM2, MDM4, MECOM, MECP2, MED12, MEGF8, MELK, MELTF, MERTK, MET, MFAP3, MFAP3L, MFGE8, MGMT, MIA3, MICA, MICB, MIER1, MIER2, MIER3, MINK1, MIS18BP1, MKNK1, MKNK2, MLKL, MLLT10, MLLT3, MLLT6, MMGT1, MNT, MOK, MORF4L1, MORF4L2, MOSMO, MPHOSPH8, MPND, MPP2, MPP3, MPZL1, MR1, MRGBP, MRGPRD, MSH6, MSL3, MST1R, MTA1, MTA2, MTA3, MTF2, MTNAP1, MTOR, MTRES1, MVK, MYC, MYOF, MYSM1, NADK, NAGK, NAGPA, NAP1L5, NAT10, NBN, NCLN, NCOA1, NCOA3, NCOR1, NCOR2, NCR3LG1, NCSTN, NDUFA10, NDUFAF8, NECTIN1, NECTIN2, NECTIN3, NEK11, NEK2, NEK3, NEK4, NEK6, NEK7, NEK9, NEO1, NEU1, NFKB1, NHSL3, NIPBL, NKAPD1, NKX2-2, NLGN2, NLK, NLRP5, NME3, NME4, NME6, NME7, NOPCHAP1, NOTCH1, NOTCH2, NPC1, NPHS2, NPM1, NPR2, NPSR1, NPTN, NR1D1, NR1D2, NR1H2, NR1H3, NR2C1, NR2C2, NR2F1, NR2F2, NR2F6, NR4A1, NR6A1, NRBP1, NRBP2, NRP1, NRP2, NSD1, NSD2, NSD3, NT5E, NTPCR, NTSR1, NUP133, NUP205, NUP210, NUP54, NUP93, NUP98, NXPH4, OBSCN, OC90, OGA, OLIG2, OR12D2, OR52E8, OR9Q2, ORC1, ORC2, OSTM1, OTUD6A, OXSM, OXSR1, P3H1, PABIR2, PAK1, PAK2, PAK4, PALS1, PAN3, PANK1, PANK3, PANX1, PAPSS2, PARP1, PARP2, PARP3, PASK, PAX5, PAXIP1, PBK, PBRM1, PCK2, PDCD1LG2, PDIK1L, PDK1, PDK2, PDK3, PDPK1, PDS5A, PDS5B, PDXK, PEAK1, PEAR1, PES1, PEX39, PFKFB2, PFKFB4, PFKL, PFKM, PFKP, PGAP6, PGK1, PHC2, PHC3, PHF1, PHF10, PHF11, PHF12, PHF13, PHF14, PHF19, PHF20, PHF20L1, PHF21A, PHF23, PHF3, PHF6, PHF7, PHF8, PHIP, PHKA1, PHKA2, PHKB, PHKG2, PHRF1, PI4K2A, PI4K2B, PI4KA, PI4KB, PIEZO1, PIGT, PIK3C2A, PIK3C2B, PIK3C3, PIK3CA, PIK3CB, PIK3R3, PIK3R4, PIM2, PIN1, PINK1, PIP4K2A, PIP4K2B, PIP4K2C, PIP5K1A, PIWIL3, PKDCC, PKM, PKMYT1, PKN1, PKN2, PKN3, PLA2G2E, PLAGL1, PLAU, PLAUR, PLBD1, PLK1, PLK3, PLK4, PLPP1, PLTP, PLXNA1, PLXNA3, PLXNB1, PLXNB2, PLXND1, PMVK, PODXL, PODXL2, POLA1, POLK, POLR2A, POLR2D, POLR2F, POLR3K, POMK, POU2F2, POU4F2, PPARA, PPARD, PRDM10, PRDM11, PRDM15, PRDM4, PRDM8, PRKAA1, PRKAB1, PRKAB2, PRKACA, PRKAG1, PRKAG2, PRKAR1A, PRKAR1B, PRKAR2A, PRKCD, PRKCE, PRKCI, PRKCQ, PRKCZ, PRKD2, PRKD3, PRKDC, PRKX, PRMT1, PRMT2, PRMT2IP, PRMT3, PRMT5, PRMT6, PRMT7, PRMT9, PRNP, PROCR, PRP4K, PRPS1, PRPS2, PRR12, PRSS23, PSIP1, PSKH1, PSMA3, PSMB2, PSMB3, PSMC1, PSMC2, PSMC4, PSMD1, PSMD11, PSMD6, PSMD7, PTEN, PTGFRN, PTK2, PTK7, PTPRA, PTPRF, PTPRG, PTPRJ, PTPRK, PTTG1IP, PVR, PWWP2A, PWWP2B, PXK, PYGO2, QSOX1, QSOX2, RAB2B, RAB38, RAB5C, RAB5IF, RAD18, RAD54B, RAD54L2, RADX, RAF1, RAI1, RALB, RARA, RARG, RBBP5, RBBP7, RBX1, RCOR1, RCOR2, RCOR3, RELL1, RERE, REST, REV1, REX1BD, RFK, RFX1, RHBDF2, RIOK1, RIOK2, RIOK3, RIOX2, RIPK1, RIPK2, RLIG1, RMC1, RNASE9, RNF13, RNF130, RNF149, RNF2, RNF20, RNF40, ROBO1, ROCK1, ROCK2, RPL11, RPL18A, RPL27, RPL3, RPL30, RPL34, RPL35A, RPL36, RPL5, RPL9, RPN1, RPN2, RPS11, RPS13, RPS19, RPS24, RPS27, RPS3A, RPS6KA1, RPS6KA3, RPS6KA4, RPS6KB1, RPS6KB2, RPS6KC1, RPS6KL1, RPS7, RPS8, RPS9, RPTN, RSAD1, RSF1, RSKR, RTN4R, RUNX1, RUNX2, RUNX3, RUSC1, RUVBL1, RXFP2, RXRA, RXRB, RYK, S1PR2, SAGE1, SANBR, SAR1B, SATB1, SATB2, SCARB1, SCMH1, SCML1, SCYL1, SCYL2, SCYL3, SEL1L, SEMA3A, SEMA3C, SEMA4B, SEMA4C, SEMA4D, SEMA4F, SEMA4G, SEMA6B, SEMA7A, SERPINF1, SETD1A, SETD1B, SETD2, SETD3, SETD4, SETD5, SETD6, SETD7, SETDB1, SETDB2, SETMAR, SEZ6L2, SFMBT1, SGCB, SGK1, SHLD1, SHPRH, SIDT2, SIK2, SIK3, SIN3A, SIN3B, SIRAL1, SIRPA, SIRT2, SIRT3, SIRT5, SIRT6, SIRT7, SLC12A6, SLC12A7, SLC12A9, SLC23A2, SLC29A1, SLC29A2, SLC29A4, SLC2A1, SLC38A1, SLC39A10, SLC39A14, SLC39A6, SLC3A2, SLC44A1, SLC46A1, SLC4A7, SLC6A6, SLC7A5, SLC8B1, SLC9A1, SLC9D1, SLCO3A1, SLCO4A1, SLK, SMARCA2, SMARCA4, SMARCA5, SMARCAD1, SMARCAL1, SMARCB1, SMARCC1, SMARCC2, SMARCD1, SMARCD2, SMARCD3, SMARCE1, SMC1A, SMC2, SMC3, SMC4, SMG1, SMIM29, SMIM7, SMNDC1, SMYD2, SMYD3, SMYD4, SMYD5, SNAPC4, SND1, SNORC, SNRK, SORT1, SP1, SP100, SP110, SP140L, SPATA16, SPHK1, SPHK2, SPI1, SPINDOC, SPMIP4, SPPL2A, SPPL2B, SPRING1, SRCAP, SRPK1, SRPK2, SRRM2, SSR1, SSR2, SSRP1, ST3GAL1, ST3GAL4, STAT1, STAT2, STAT3, STAT4, STAT5A, STAT5B, STC1, STIM1, STK10, STK11, STK16, STK17A, STK17B, STK24, STK25, STK26, STK3, STK32C, STK35, STK36, STK38, STK38L, STK39, STK4, STK40, STRADA, STRADB, SUCO, SUDS3, SUPT7L, SUSD1, SUV39H1, SUV39H2, SUZ12, SYK, TAAR1, TAAR8, TADA2A, TADA2B, TAF1, TAF8, TANK, TAOK1, TAOK2, TAOK3, TARDBP, TAS2R13, TAS2R9, TBCK, TBK1, TBXA2R, TCF12, TCF19, TCF20, TCTN2, TDRD3, TDRD7, TDRKH, TEC, TEDC1, TEDC2, TERF1, TERF2, TESK1, TET2, TET3, TFPI, TFRC, TGFB1, TGFBR1, TGFBR2, TGFBR3, TGM6, THRA, TIMM29, TIMP1, TJP1, TJP2, TK1, TK2, TKFC, TLK1, TLK2, TLR1, TLR2, TLR3, TLR4, TLR5, TLR6, TLR7, TLR8, TM2D1, TM2D3, TM9SF3, TMCC1, TMED4, TMED7, TMED9, TMEM131L, TMEM132A, TMEM144, TMEM164, TMEM175, TMEM177, TMEM179B, TMEM231, TMEM35B, TMEM87A, TMEM87B, TMEM9, TMX3, TMX4, TNC, TNFRSF14, TNFRSF1A, TNFRSF21, TNFRSF25, TNIK, TNK1, TNK2, TOP6BL, TOPBP1, TOX2, TP53, TP53BP1, TP53RK, TPBG, TPH2, TPK1, TRAF7, TRAK2, TRAPPC14, TRDMT1, TRERF1, TRIB1, TRIB3, TRIM24, TRIM28, TRIM33, TRIM42, TRIM66, TRIO, TRIR, TRPM7, TSC2, TSPYL1, TSPYL2, TSPYL4, TSSK4, TTBK2, TTC31, TTF2, TTK, TTYH2, TTYH3, TWF1, TWF2, TXNDC15, TYRO3, TYW5, UBE2A, UBE2B, UBR7, UBTF, UCK2, UCKL1, UGT8, UHMK1, UHRF1, UHRF2, ULBP2, ULBP3, ULK1, ULK2, ULK3, ULK4, UQCC6, VDAC1, VDR, VEGFA, VEZF1, VMA22, VN1R2, VRK1, VRK2, VRK3, VSIG10, WDR11, WDR5, WDR82, WEE1, WHR1, WNK1, WNK2, WNK4, XYLB, YBX1, YEATS2, YEATS4, YY1AP1, ZDHHC5, ZFAT, ZFTA, ZGPAT, ZHX1, ZHX2, ZHX3, ZMYND11, ZMYND8, ZNF2, ZNF493, ZNF57, ZNF585B, ZNF766, ZNF775, ZNF814, ZNF821, ZNF827, ZRANB3, ZSCAN21, ZSWIM9

Column: EMBR-21-e50155-s009.xlsx-Design_Details-Gene_Name; EMBR-21-e50155-s009.xlsx-Nanostring_Probe_A-Comments; EMBR-21-e50155-s009.xlsx-Nanostring_Probe_B-Comments; EMBR-21-e50155-s008.xlsx-with_vs_without_IFNg-Gene_symbol; EMBR-21-e50155-s008.xlsx-MLLT6-KO_vs_control_with_IFNg-Gene_symbol; and 1 more
Caption: by NanoString Technologies Inc. Sequences for the probes and tags are provided in the **Dataset EV6**  Dataset EV6  Click here for additional data file
Genes (90): ACTB, ADAM28, ADAMTS12, ADGRL2, AIM2, ALDH1A3, ANKRD1, ART3, BCAT1, C6orf15, CADM1, CD274, CD276, CD74, CHCHD10, CIITA, CKMT1B, CLDN7, CMKLR1, COCH, COL11A1, COL22A1, COL4A2, CPNE7, CXCL10, CXCL11, CXCL14, CXCL9, DKK1, EDIL3, EIF2B4, EVPL, F10, FGF1, G6PD, GAPDH, GBP5, GLI3, GPC6, HDAC3, HLA-DOA, HLA-DPA1, HLA-DPB1, HLA-DQA1, HLA-DQA2, HLA-DRA, HLA-DRB1, HLA-DRB5, HPRT1, HS3ST1, IDO1, IFI16, IGFBP2, IL12RB1, KLK4, KMT2A, KRT17, KRT19, LAD1, LRRN1, MAF, MAGEA4, MLLT6, NDN, NFE2L3, PCDHB5, PDCD1, PDCD1LG2, PDGFRA, POLR2A, PPEF2, PRSS23, PTPRN, SDHA, SNRPN, TAFA5, TBP, TBX2, TENM2, THY1, TNC, TNFRSF10D, TRO, TSPYL5, TUBA3C, UBC, UBD, WNT16, XIRP1, ZFYVE28
